Paper: PMC11200057
Source: Rummagene, which extracts columns of genes from supplementary tables. Genes are given as human symbols even where the study used another organism, and not in the table's order.

Column: f1000research-12-163600.nxml-Table_2-Gene
Genes (8): ATM, BAP1, KDM5C, MTOR, PBRM1, PTEN, SETD2, VHL
